Gene lists read by software from the paper's tables and supplementary files (Rummagene). Names were converted to human gene symbols, whatever the organism studied; row order is not kept.

Genes (87): EGR3 PEX16 APP BCOR NUFIP2 WDR26 PKN1 PAPOLA EGR1 TAF11 ABCD4 AKAP10 SFXN1 CITED2 TDP1 BRMS1 GTF2A2 ANAPC11 SORL1 IL7R HIF1A PDCD6 PDCD2 NHLH1 GABPA ARSD EIF3A ANAPC5 SOS1 NOP53 CTBP1 NR1D2 ACTR3 PIK3R1 FNTA IL6ST IFNAR1 MTMR6 SHPRH USP38 GCN1 POLR2G UBTF CEP350 TCF3 ARPC5 CRK HYCC2 PRKAA1 GABARAPL1 MSN METTL3 REPIN1 CREBBP JAK1 MRRF GNAS GSN MAPK9 RAP2C EIF2B4 PUM2 WAPL CD47 PRKAR1A SELENBP1 GPR183 IL10RA ARL4C PPP2R5C MRPS6 CD2BP2 TNFRSF1A EIF4G1 PGM2 BMP2K CXCR4 MRPL23 KHSRP IL6R CMTM6 SNAP23 ETS1 ATP6V1C1 RNF141 NFKB1 EIF4G3
Column: jcp072561.nxml--Gene_symbol
Caption: these eight subtype groupings. Mean fold-difference values for each CFS/ME subtype are shown in **table 3**  Fold-difference values for 88 genes in each of eight subtypes (A–H) in 114 subtyped patients with chronic fatigue syndrome/myalgic encephalomyelitis (CFS/ME). Genes without values for the subtypes are those for which there was missing data for one or more subtypes. Bold type indicates genes targeted by existing drugs and those CFS/ME subtypes in which fold-difference values of 1.5 were foundAABCD4ACTR3AKAP10ANAPC11ANAPC5APPARL4CARPC5ARSDATP6V1C1BCORBMP2KBRMS1CD2BP2CD47CEP350CITED2CMTM6CREBBPCRKCTBP1CXCR4EBI2EGR1EGR3EIF2B4EIF3S10EIF4G1EIF4G3ETS1FAM126BFNTAGABARAPL1GABPAGCN1L1GLTSCR2GNASGSNGTF2A2HIF1AIFNAR1IL10RAIL6RIL6STIL7RJAK1KHSRPMAPK9METTL3MRPL23MRPS6MRRFMSNMTMR6NFKB1NHLH1NR1D2NTENUFIP2PAPOLAPDCD2PDCD6PEX16PGM2PIK3R1PKN1POLR2GPPP2R5CPRKAA1PRKAR1APUM2RAP2CREPIN1RNF141SELENBP1SFXN1SHPRHSNAP23SORL1SOS1TAF11TCF3TDP1TNFRSF1AUBTFUSP38WAPALWDR26

Paper: PMC2921262
